Paper: PMC12621880
Gene lists read by software from the paper's tables and supplementary files (Rummagene). Names were converted to human gene symbols, whatever the organism studied; row order is not kept.

Column: media-2.xlsx-siRNA-McKenney_et_al_Supplemental_Table_S1
Genes (7): CNOT1, PABPC1, PABPC4, PAN2, PAN3, PUM1, PUM2
